Gene lists read by software from the paper's tables and supplementary files (Rummagene). Names were converted to human gene symbols, whatever the organism studied; row order is not kept.

Genes (596): ABCA5, ADGRG1, ADGRV1, AGT, ALDOC, ANAPC11, ANGPTL2, ANLN, ANP32B, ANP32E, ANXA2, APOD, APOE, APOLD1, AQP4, ARC, ARF4, ARHGAP11A, ARHGEF2, ARL4C, ARL6IP1, ARL6IP5, ASCL1, ASF1B, ASNS, ASPM, ATAD2, ATCAY, ATF3, ATF4, ATP1A2, ATP1B2, AURKA, AURKB, AUTS2, B2M, BAALC, BAMBI, BASP1, BAZ2B, BCAS1, BCL11A, BCL7A, BHLHE22, BIN1, BIRC5, BLM, BRI3, BRIP1, BTBD17, BTG1, BTG2, BUB1, BUB1B, BUB3, C1QL1, C1QL4, C21orf58, CA10, CA12, CADM2, CALD1, CALM2, CARS1, CBX5, CCDC167, CCDC34, CCNA2, CCNB1, CCNB2, CCND1, CCNE2, CDC20, CDC25B, CDC25C, CDC45, CDC6, CDCA2, CDCA3, CDCA5, CDCA7, CDCA8, CDK1, CDK6, CDKN1C, CDKN2C, CDKN3, CDO1, CDT1, CEBPB, CEBPD, CELF4, CENPA, CENPE, CENPF, CENPH, CENPK, CENPM, CENPN, CENPU, CENPV, CENPW, CEP55, CHAC1, CHAF1A, CHAF1B, CHD7, CHEK1, CKAP2, CKAP2L, CKAP5, CKB, CKS1B, CKS2, CLIC1, CLSPN, CLU, CNN3, CNP, CNTFR, CNTN1, CNTN2, COL20A1, COL3A1, COL9A2, COL9A3, COTL1, COX17, CPE, CRABP1, CRB1, CRYAB, CSRP2, CST3, CTCF, CXADR, CXCL14, CXCR4, CYP26B1, DBI, DCX, DDIT3, DDIT4, DEK, DEPDC1, DHFR, DLGAP5, DLL1, DLL3, DNAJC9, DNER, DNMT1, DSCC1, DTL, DTYMK, DUT, DYNLL1, EBF1, EBF3, ECT2, EDNRB, EGFR, EGR1, EIF1, EIF2S2, EIF4EBP1, ELAVL2, ELAVL3, ELAVL4, ENO1, ENPP6, EPB41, EPB41L2, EPN2, EXO1, EZH2, F3, FABP5, FABP7, FAM181B, FAT4, FBXO5, FBXW7, FEN1, FERMT1, FGF12, FGFBP3, FNBP1L, FOS, FOSB, FOXM1, FTH1, FTL, FXYD6, FYN, G2E3, GABARAPL2, GAD2, GADD45B, GADD45G, GAP43, GAS1, GAS2L3, GDF15, GFAP, GINS2, GJA1, GLUD1, GLUL, GMNN, GNG11, GNG3, GPM6B, GPR17, GPR37L1, GPSM2, GRIA2, GRM3, GTSE1, GYPC, H1-10, H1-2, H1-3, H2AC20, H2AX, H2AZ1, H2AZ2, H4C3, HELLS, HEPN1, HERPUD1, HES1, HES4, HES5, HES6, HJURP, HMGA1, HMGB1, HMGB2, HMGB3, HMGN2, HMMR, HNRNPA1, HNRNPD, HOPX, HSPA9, HTRA1, ID2, ID3, ID4, IDH1, IER2, IFI27L2, IFI6, IFITM1, IFITM2, IFITM3, IGDCC3, IGFBP5, IGSF21, INA, INSM1, ISG15, ITGB1, ITGB3BP, JAG1, JPT1, JUN, JUNB, KCNG1, KIF11, KIF20A, KIF20B, KIF23, KIF2C, KIF4A, KIF5C, KIFC1, KLHL35, KLRC2, KNSTRN, KPNA2, LBR, LGALS1, LHFPL3, LHX1, LHX5, LIMA1, LIX1, LMNB1, LMO1, LMO4, LRRC17, LRRC4C, LSM3, LSM4, LSM5, MAB21L1, MAD2L1, MAGI1, MAP1B, MAP1LC3B, MBP, MCM10, MCM2, MCM3, MCM4, MCM5, MCM6, MCM7, MDK, MEIS2, MELK, MEX3A, MGST1, MIS18BP1, MKI67, MLC1, MLLT11, MMP16, MPC1, MSH2, MSI1, MSMO1, MT-ND2, MT-ND3, MT1E, MT1X, MT2A, MT3, MTHFD2, MXD3, MYCL, MYL12A, MZT1, NAP1L1, NARS1, NASP, NCAN, NCAPD2, NDC80, NDRG2, NDUFA6, NEFM, NEK2, NES, NEUROD1, NEUROD2, NEUROD6, NFASC, NFIB, NHLH1, NHLH2, NKAIN3, NKD1, NKX2-2, NNAT, NOVA1, NPM1, NPPA, NR2F1, NREP, NRN1, NSG1, NSG2, NTM, NTRK2, NUCKS1, NUF2, NUSAP1, OIP5, OLFM2, OLIG1, OLIG2, ORC6, PAX2, PAX3, PBK, PBX3, PCLAF, PCNA, PCSK1N, PDGFRA, PEA15, PEG10, PFN1, PFN2, PHGDH, PHLDA1, PIF1, PIK3R1, PIMREG, PKIA, PKMYT1, PLK1, PLLP, PLP1, PLPP3, PLPPR1, PMP2, PMP22, PNRC1, POLA1, POLD3, POLR2J, PON2, PPDPF, PPP1R15A, PRC1, PRDX1, PRIM1, PRR11, PRSS23, PRTG, PSRC1, PTGDS, PTN, PTPRS, PTPRZ1, PTTG1, PTX3, QPRT, RAB13, RAB33A, RACGAP1, RACK1, RAD21, RAD51, RAD51AP1, RAMP1, RAN, RANBP1, RANGAP1, RBFOX2, REEP4, RFC2, RFC3, RFX4, RGCC, RGMB, RGS16, RNASEH2A, RND2, RND3, ROBO3, RPA2, RPA3, RPL17, RPL21, RPL23, RPL6, RPS18, RPS2, RPS20, RPS23, RPS27L, RPS3, RPS7, RRM1, RRM2, RTN1, RUNX1T1, S100A11, S100A16, S100B, SAE1, SAT1, SCARB2, SCRG1, SDC2, SEMA4D, SEMA5A, SERPINE2, SERPINH1, SERTAD4, SESN2, SETBP1, SEZ6L2, SFRP1, SFRP2, SGO1, SGO2, SHMT2, SIRT2, SKA2, SLBP, SLC1A2, SLC1A3, SLC1A5, SLC25A26, SLC3A2, SLC44A1, SLC4A4, SLC6A11, SLC7A10, SLC7A5, SMC4, SMS, SNCAIP, SNRPB, SNRPD1, SNRPD2, SNRPG, SOX10, SOX11, SOX3, SOX4, SOX6, SOX8, SPAG5, SPARCL1, SPC24, SPC25, SPRY1, SQSTM1, SRGAP3, SRI, SRRM4, ST3GAL5, ST8SIA1, STMN1, STMN2, STMN4, STRADB, SUPT16H, SVIP, SYT1, TACC3, TAGLN, TAGLN3, TARS1, TCEA1, TCF12, TFAP2A, TFAP2B, TFDP2, TFPI2, THSD7A, TIMM44, TIPIN, TK1, TMEM106C, TMEM108, TMEM163, TMEM97, TMPO, TMSB10, TMSB15A, TNFRSF12A, TNFRSF21, TNK2, TNR, TOP2A, TOX3, TPM1, TPM4, TPX2, TRAF4, TRIB3, TROAP, TSC22D4, TTC9B, TTK, TTYH1, TUBA1B, TUBA1C, TUBB, TUBB2A, TUBB2B, TUBB4A, TUBB4B, TUBB6, TXNIP, TYMS, UBE2C, UBE2S, UBE2T, UBR7, UCHL1, UGT8, UNG, USP1, VCAM1, VIM, WARS1, WASF1, WDR76, WNT7B, XBP1, XPOT, YARS1, ZCCHC24, ZFHX3, ZFP36, ZFP36L1, ZWINT
Column: 41422_2020_451_MOESM10_ESM.xlsx-Table_3-Unnamed_1
Caption: upregulated and downregulated genes at T2 than T1, respectively (Fig. 3c; Supplementary information, Table **S1**)  Supplementary information, Tables 1-6

Genes (2118): AARS1, ABCA1, ABCA5, ABCF1, ABHD12, ABHD2, ACADVL, ACAT1, ACAT2, ACKR3, ACOT2, ACOT7, ACSF2, ACSL3, ACTB, ACTG1, ACTL6B, ACTN1, ACVR1B, ACVR2A, ACVR2B, ADA, ADAMTS3, ADAMTS6, ADCY1, ADGRG1, ADGRL2, ADGRV1, ADM, ADNP, ADORA1, ADSS2, AEBP1, AFAP1L2, AFDN, AFF3, AGGF1, AGO1, AGO2, AGO3, AGPAT4, AGRN, AGT, AGTPBP1, AGTR1, AHCYL1, AIFM3, AK9, AKAP8L, AKAP9, AKIRIN2, AKNAD1, AKR1C1, AKT2, AKT3, ALDH1L1, ALDOA, ALDOC, ALYREF, AMPH, ANGPTL2, ANK2, ANKLE2, ANKRD11, ANKRD36C, ANKRD50, ANKRD6, ANKRD9, ANKS1A, ANKS1B, ANO3, ANTXR2, ANXA5, ANXA7, AP1AR, AP1S2, AP2B1, APCDD1, APLP1, APOD, APOE, APP, AQP4, AQR, ARC, ARFGEF3, ARGLU1, ARHGAP21, ARHGAP29, ARHGAP5, ARHGEF1, ARHGEF10, ARHGEF11, ARK2C, ARL13B, ARL2BP, ARL4A, ARL4C, ARL5B, ARL6IP1, ARL6IP5, ARL6IP6, ARMCX6, ARMH4, ARPP21, ARRDC3, ARRDC4, ARSJ, ARVCF, ASB13, ASCC3, ASGR1, ASIC4, ASTN1, ASXL1, ASXL3, ATAD2B, ATCAY, ATE1, ATF5, ATF7IP, ATP10B, ATP1A2, ATP5F1A, ATP5F1B, ATP5F1C, ATP5F1D, ATP5MC3, ATP6V0E2, ATP6V1G1, ATP6V1G2, ATP8A1, ATP9A, ATP9B, ATPAF1, ATXN7L3, ATXN7L3B, AUTS2, B2M, B3GALT6, B3GLCT, B3GNT7, BAALC, BACH1, BACH2, BAMBI, BASP1, BAZ2B, BBOX1, BCAM, BCAN, BCAS1, BCHE, BCKDHA, BCL10, BCL11A, BCL11B, BCL2, BCL6, BCL7A, BCL9, BDP1, BEND5, BEX5, BHLHE22, BHLHE41, BID, BIN1, BIRC5, BLOC1S6, BMAL1, BMPR1B, BOC, BOD1, BOD1L1, BPTF, BRD3, BRD7, BRD8, BRD9, BRINP1, BRINP2, BRINP3, BSCL2, BTBD17, BTBD3, BTBD6, BTG1, C11orf96, C12orf75, C14orf132, C17orf75, C1QBP, C1QL1, C1QL4, C1QTNF3, C1orf198, C21orf91, C2orf76, C2orf80, C3orf70, C4orf46, C6orf52, C9orf85, CA10, CA11, CA12, CA14, CA2, CACHD1, CACNA2D1, CACNB3, CACNG4, CADM2, CADPS, CALCRL, CALD1, CALM1, CALR, CAMK1, CAMK2N1, CAMK2N2, CAMSAP1, CAPN7, CARHSP1, CASP6, CAVIN4, CBFA2T2, CBFA2T3, CBLB, CBR1, CBS, CBX1, CC2D2A, CCDC112, CCDC136, CCDC160, CCDC181, CCDC186, CCDC191, CCDC198, CCDC30, CCDC34, CCDC71L, CCDC80, CCDC85B, CCDC88C, CCN1, CCND1, CCND2, CCNG2, CCNI, CCNJ, CCNK, CCP110, CD151, CD200, CD44, CD63, CD82, CD9, CD99, CDC42EP1, CDC42EP3, CDC42EP4, CDC73, CDH13, CDH2, CDH6, CDH7, CDH8, CDK1, CDK11A, CDK11B, CDK12, CDK13, CDK18, CDK2, CDK5R1, CDK5RAP2, CDK6, CDKN1C, CDKN2A, CDKN2C, CDKN2D, CDO1, CDV3, CDYL, CEBPD, CEBPZOS, CECR2, CELF2, CELF3, CELF4, CELSR3, CEMIP2, CENPK, CENPM, CEP162, CEP170, CEP19, CEP290, CEP70, CEP78, CEP89, CERK, CERS4, CERS6, CETN2, CFAP126, CFAP276, CFAP300, CFAP53, CFAP90, CFAP97, CFDP1, CGGBP1, CHAD, CHADL, CHCHD10, CHD2, CHD3, CHD4, CHD5, CHD7, CHD8, CHGA, CHGB, CHKA, CHML, CHMP4B, CHN2, CHORDC1, CHPF, CHRDL1, CHRM3, CHRNA5, CHST11, CHST15, CHST3, CHST7, CHST8, CITED1, CITED2, CLIP1, CLIP2, CLMB, CLU, CLVS2, CMIP, CMTM5, CNBP, CNIH2, CNKSR3, CNN3, CNOT1, CNOT6, CNP, CNPY1, CNR1, CNRIP1, CNST, CNTFR, CNTLN, CNTN1, CNTN2, CNTN4, CNTNAP2, CNTRL, COBL, COCH, COL11A1, COL20A1, COL2A1, COL4A2, COL9A1, COL9A2, COL9A3, COLGALT2, COMMD6, COMMD9, COMT, CORO1C, COX5B, COX6A1, COX6B1, COX6C, COX7B, COX8A, COXFA4, CPE, CPM, CPNE5, CRABP1, CRABP2, CRB2, CRCP, CREB3L1, CREB5, CREM, CRIP2, CRISPLD1, CRMP1, CRNKL1, CRYAB, CRYBG3, CSDC2, CSNK1G3, CSPG4, CSPG5, CSRNP3, CSRP2, CST3, CTBP2, CTCF, CTDSPL2, CTNNB1, CTSF, CTTNBP2NL, CTXN1, CXADR, CXCL14, CXCR4, CXXC4, CYCS, CYFIP1, CYP26B1, CYP51A1, DAAM1, DAB2, DACH1, DAPK1, DBI, DBN1, DBX2, DCC, DCP2, DCPS, DCTN4, DCX, DCXR, DDAH2, DDIT4, DDX39B, DDX47, DDX5, DDX52, DDX6, DECR1, DENND2A, DENR, DGCR2, DHCR24, DHCR7, DHRS13, DHX40, DHX8, DICER1, DIMT1, DIO2, DIPK1B, DISP3, DIXDC1, DKK1, DKKL1, DLC1, DNAAF4, DNAJA1, DNAJC12, DNAJC21, DNAJC24, DNAL1, DNAL4, DNER, DNM1L, DNM3, DNMT1, DNMT3A, DNMT3B, DNPH1, DOCK6, DOCK9, DPF3, DPP10, DPP7, DPPA4, DPYSL2, DPYSL3, DPYSL5, DRAXIN, DSCAM, DSCC1, DSEL, DSG3, DTNA, DTX4, DUS4L, DUSP1, DUSP10, DUSP15, DUSP18, DUSP4, DUSP5, DUT, DYNC1I2, DYNC1LI1, DYNC2H1, DYNC2I1, DYNLL1, DYNLL2, E2F3, E2F5, EBF1, EBF2, EBF3, ECH1, EDNRB, EEF1G, EFCC1, EFNA2, EFNA3, EFNA4, EFNA5, EFNB1, EFNB2, EFNB3, EGFR, EGR1, EGR2, EGR3, EHBP1, EHD4, EIF2AK4, EIF4A1, EIF4A2, EIF4A3, EIF4G2, ELAPOR2, ELAVL2, ELAVL3, ELAVL4, ELFN2, EMC2, EMP2, EMP3, EN2, ENAH, ENC1, ENKD1, ENKUR, ENO1, ENOX2, ENPP2, ENPP6, EP300, EPAS1, EPB41, EPB41L2, EPC2, EPCIP, EPHA4, EPHB1, EPHB2, EPHX1, EPN2, ERBB3, ERC2, ERG28, ERV3-1, ESCO1, ESPN, ETFB, ETV4, ETV5, EVA1C, EVI2A, EVL, EXT1, EZH2, FA2H, FABP5, FABP7, FADS1, FADS2, FAM107B, FAM117B, FAM120A, FAM13B, FAM13C, FAM171A2, FAM181A, FAM193A, FAM219A, FAM227A, FAM241B, FAM3C, FAM76A, FAM76B, FAM89A, FAM89B, FANCF, FARSB, FAT4, FBXO25, FBXW7, FDFT1, FDPS, FEN1, FER, FERMT1, FGD6, FGF1, FGF12, FGF13, FGF9, FGFBP3, FHL1, FIGN, FKBP1B, FLRT3, FMN2, FNBP1L, FNDC5, FOS, FOSB, FOXJ1, FOXK1, FOXP2, FRAT2, FREM2, FRMD4A, FRMD4B, FRS2, FSCN1, FSD1L, FST, FTH1, FUBP1, FXR1, FXYD1, FXYD6, FYN, FZD10, FZD3, FZD7, FZD9, G0S2, GABARAPL2, GABBR1, GAD2, GADD45A, GADD45B, GADD45G, GAL3ST1, GALNT10, GALNT13, GAP43, GAPDH, GAS2L1, GATAD2A, GBX2, GCNT2, GDAP1, GDAP1L1, GDI1, GDPD1, GDPD2, GFAP, GFOD2, GFPT1, GFRA1, GINS1, GJA1, GLI2, GLI3, GLIPR2, GLIS3, GLRA2, GLRX, GLTP, GLUD1, GLUL, GMEB1, GNAI2, GNB4, GNG11, GNG7, GOLM1, GOT2, GPC2, GPC4, GPC6, GPCPD1, GPD2, GPI, GPM6A, GPM6B, GPR153, GPR155, GPR161, GPR162, GPR17, GPR37L1, GPRIN3, GRB14, GREB1L, GRHPR, GRIA2, GRIA3, GRIA4, GRIK4, GRM3, GSE1, GSN, GSPT2, GSTCD, GSTO1, GSTT1, GSX1, GTF2F1, GULP1, GYG1, GYPC, H1-10, H1-3, H1-4, H2AC17, H2BC21, H2BC5, H3-3A, H3-3B, H4C11, HADHB, HAGHL, HAPLN3, HAS2, HAUS4, HDAC2, HDDC2, HDX, HECTD2, HEPACAM, HEPN1, HERPUD1, HES1, HES4, HES5, HES6, HEXB, HIVEP1, HLA-A, HLA-B, HLA-C, HMGB2, HMGCR, HMGCS1, HMGN1, HMGN2, HNMT, HNRNPAB, HNRNPDL, HNRNPH1, HNRNPM, HOMER2, HOPX, HPCAL1, HS3ST3B1, HS6ST1, HS6ST2, HSD17B7, HSF2, HSPA1B, HSPA5, HSPA8, HSPA9, HSPH1, HTRA1, HYCC1, ICE1, ID1, ID4, IDH1, IDH3G, IDI1, IER2, IER5, IER5L, IFI16, IFI44L, IFI6, IFIT2, IFITM10, IFNGR2, IFT22, IFT54, IFT74, IFT81, IGDCC3, IGF1R, IGF2BP1, IGF2BP2, IGF2BP3, IGFBP2, IGFBP7, IGFBPL1, IGSF21, IGSF3, IGSF8, IL17RB, IL1RAP, IL33, ILF3, INA, INAFM1, INAVA, INO80D, INPP1, INSIG1, INSM1, INTU, IQCE, IQCK, IQGAP2, IRAK1BP1, IRX1, IRX2, IRX5, ISG15, ISYNA1, ITCH, ITGA7, ITGB5, ITM2B, ITPKB, ITSN1, JAKMIP2, JARID2, JAZF1, JPT1, JUN, JUNB, JUP, KALRN, KANK1, KAT6A, KAT6B, KAZN, KCND2, KCNF1, KCNG1, KCNH8, KCNIP1, KCNIP2, KCNIP3, KCNJ10, KCNJ16, KCNJ6, KCNK10, KCNMA1, KCNMB4, KCNN1, KCNS3, KCTD1, KDM1A, KDM3B, KDM5B, KDM6B, KDM7A, KHDRBS1, KIAA0232, KIAA0753, KIAA1143, KIAA1549, KIAA1586, KIAA1958, KIDINS220, KIF13A, KIF2A, KIF5A, KIF5C, KIFC3, KIRREL2, KIRREL3, KIT, KLC1, KLC4, KLF12, KLF13, KLF3, KLF6, KLF7, KLHDC8A, KLHDC8B, KLHL23, KLHL35, KLHL4, KLRC2, KMT2A, KMT2E, KMT5A, KPNA2, KPNA4, KPNA5, L3HYPDH, L3MBTL3, LAMP1, LANCL2, LAP3, LAPTM4A, LBH, LBR, LCA5, LCAT, LCLAT1, LCOR, LDB1, LDB2, LDHB, LDLR, LDOC1, LGALS1, LGALS3, LGALS3BP, LGALSL, LGI1, LGI4, LGR6, LHFPL3, LHX1, LHX5, LIAT1, LIG1, LIMA1, LIMCH1, LIMD2, LIMS2, LIPG, LIX1, LKAAEAR1, LMBR1L, LMO1, LMO2, LMO4, LPAR2, LPAR4, LRIF1, LRP1, LRP2, LRP6, LRRC10B, LRRC17, LRRC3B, LRRC49, LRRC4C, LRRC75A, LRRIQ1, LRRK2, LRRN2, LRRTM3, LSAMP, LSS, LTBP4, LUZP1, LUZP2, LYSMD1, LYSMD2, LYSMD3, LZIC, LZTS1, MAB21L1, MACO1, MACROD1, MACROH2A2, MAD2L1, MAF, MAFF, MAGED2, MAGI3, MAML2, MANEA, MANEAL, MAP1B, MAP2, MAP2K4, MAP2K6, MAP3K1, MAP4K4, MAP6, MAP6D1, MAP9, MAPK10, MAPK6, MAPK8, MAPK8IP1, MAPKAPK3, MAPT, MARCKS, MASP1, MATN2, MBP, MCAM, MCM2, MCM3, MCPH1, MCRIP2, MDFI, MDGA2, MDH1, MDH2, MDK, MED17, MEF2C, MEGF10, MEGF11, MEGF9, MEIS1, METTL14, METTL16, MEX3A, MEX3B, MFAP1, MFAP2, MFGE8, MFHAS1, MGAT4C, MGLL, MGST1, MID1, MIF, MIGA1, MLC1, MLF1, MLF2, MLLT1, MLLT11, MLLT3, MLXIP, MMAB, MMADHC, MMD, MMP15, MMP16, MMP2, MMP28, MN1, MNT, MOB1B, MOK, MPC1, MPHOSPH10, MPPED2, MRAS, MRGBP, MRI1, MRPL24, MSH3, MSI1, MSL3, MSMO1, MT-ATP6, MT-CO1, MT-CO2, MT-CO3, MT-CYB, MT-ND1, MT-ND2, MT-ND4, MT-ND5, MT1E, MT1F, MT1M, MT1X, MT2A, MT3, MTA3, MTFP1, MTHFD1, MTSS1, MTSS2, MTUS1, MVD, MVK, MXI1, MYBPC1, MYC, MYCL, MYCN, MYL12A, MYL12B, MYO1B, MYO9A, MYRF, MYT1L, N4BP1, NAP1L1, NAPB, NAXE, NBEA, NBPF10, NBPF12, NBPF15, NCALD, NCAM2, NCBP3, NCK2, NCKAP5, NCOA5, NCOA7, NDFIP1, NDN, NDNF, NDRG2, NDST3, NDUFA1, NDUFA9, NDUFB5, NDUFS3, NDUFS5, NDUFV1, NDUFV2, NECTIN3, NEDD1, NEDD4L, NEDD9, NEFM, NEK6, NENF, NES, NETO2, NEU4, NEUROD1, NEUROD2, NEUROD6, NEUROG2, NFE2L1, NFIB, NFIC, NFKBIA, NHERF1, NHLH1, NHLH2, NHLRC2, NICOL1, NIN, NINJ1, NIPSNAP3A, NKAIN1, NKAIN3, NKAIN4, NKAPD1, NKD1, NKX2-2, NLGN1, NLGN3, NLN, NMB, NME1, NME1-NME2, NME4, NME5, NNAT, NOL4L, NOS1AP, NOTCH1, NOVA1, NOVA2, NPC2, NPHP1, NPPA, NPTX2, NPTXR, NR0B1, NR2F1, NR2F2, NR4A1, NRARP, NREP, NRIP3, NRN1, NRP2, NRXN1, NSA2, NSD1, NSD3, NSDHL, NSG1, NSG2, NT5DC2, NT5E, NTM, NTNG1, NTRK2, NUB1, NUBPL, NUCLEOLIN, NUDT11, NUDT2, NUFIP2, NUMBL, NUP50, NUP62, NUP93, NUPR1, NUSAP1, NVL, NXN, NXPH1, NXPH4, NXT2, NYAP1, OAT, ODC1, ODF2L, OIP5, OLFM2, OLIG1, OLIG2, ONECUT2, OPCML, OPHN1, OPN3, OPRK1, OPTN, OSBPL8, OTOR, OTULIN, P2RX7, PACRG, PAFAH1B3, PAICS, PAIP2, PAK1, PAK2, PAK3, PAK5, PALM, PAPOLG, PARD3B, PARD6B, PAX2, PAX3, PAX7, PBK, PBRM1, PBX1, PBX3, PCDH11X, PCDH15, PCDH17, PCDH18, PCDH7, PCDH8, PCDHB2, PCDHGA10, PCGF3, PCLO, PCM1, PCMTD1, PCNA, PCSK2, PCYT1B, PDCD11, PDE10A, PDE1A, PDE1B, PDE1C, PDE4B, PDE4D, PDE7A, PDGFA, PDGFRA, PDHB, PDIA3, PDLIM4, PDP1, PEA15, PEBP1, PEG10, PFKFB3, PFKP, PFN1, PFN2, PGAM1, PGK1, PGM1, PGM2L1, PGM3, PGRMC1, PHACTR3, PHACTR4, PHB1, PHF14, PHF19, PHF21B, PHF3, PHF6, PHLDA1, PHLDA3, PHTF1, PHTF2, PHYH, PHYHIPL, PHYKPL, PI15, PIBF1, PID1, PIERCE1, PIK3R3, PIMREG, PINX1, PJA1, PKIA, PKM, PKN2, PKNOX1, PKP4, PLA2G5, PLAAT1, PLAG1, PLAGL1, PLAT, PLCB1, PLCE1, PLCL1, PLD5, PLEKHA4, PLEKHA8, PLEKHB1, PLEKHH2, PLEKHO1, PLLP, PLOD2, PLP1, PLPP4, PLPPR1, PLPPR3, PLPPR5, PLS3, PLTP, PLXNA2, PLXNC1, PMP2, PMP22, PNKD, PNN, PNOC, POLB, POLD3, POLR1D, POLR2B, POLR2F, PON2, POU2F1, POU2F2, POU3F2, POU3F4, POU4F1, PPDPF, PPIA, PPIC, PPID, PPIF, PPIL1, PPIL6, PPIP5K2, PPM1L, PPP1R11, PPP1R14C, PPP1R16B, PPP1R18, PPP1R1A, PPP1R3G, PPP2R3A, PPP2R3B, PRAG1, PRCP, PRDM13, PRDM2, PRDM8, PRDX1, PRDX6, PRICKLE1, PRKAR1B, PRKAR2B, PRKDC, PRKX, PRMT2, PRMT8, PRNP, PROX1, PRP4K, PRR11, PRR14L, PRR5, PRRC2C, PRRX1, PRXL2A, PRXL2B, PSAT1, PSD2, PSMB8, PSME2, PTAR1, PTBP2, PTBP3, PTCH2, PTEN, PTGDS, PTMA, PTN, PTPRE, PTPRF, PTPRN2, PTPRS, PTPRZ1, PTTG1, PUS7L, PYGO1, QSOX1, R3HDM1, RAB13, RAB31, RAB34, RAB3A, RAB3B, RAB3C, RAB3IP, RAB5C, RAB8B, RABEP1, RACGAP1, RAD50, RAI14, RALGAPA2, RALGPS2, RALY, RAMP1, RANBP6, RAP1B, RAP2A, RAPGEF2, RAPGEF5, RAPH1, RARRES2, RASAL2, RASSF8, RAVER1, RB1, RBAK-RBAKDN, RBFA, RBFOX1, RBFOX2, RBM12B, RBM28, RBM39, RBM41, RBMX, RBP1, RC3H1, RCAN1, RCN1, RCOR1, RCOR2, RDX, REEP1, REEP3, REM2, REPS2, RERE, RESF1, REXO4, RFC1, RFX1, RFX3, RFX4, RGCC, RGMA, RGMB, RGS16, RGS20, RGS3, RGS6, RHOB, RHOBTB3, RHOC, RHOF, RHOJ, RIMS3, RIOK3, RIPOR2, RIPPLY2, RLF, RND2, RND3, RNF111, RNF122, RNF144A, RNF145, RNF168, RNF169, RNF19A, RNF20, RNF214, RNF24, RO60, ROBO3, ROBO4, ROM1, RORB, RPAP2, RPAP3, RPGR, RPGRIP1L, RPL22, RPL23, RPL23A, RPL24, RPL27, RPL27A, RPL35A, RPL36A, RPL37, RPL38, RPL39, RPL5, RPL6, RPL7A, RPL9, RPRM, RPS10, RPS11, RPS12, RPS13, RPS14, RPS15A, RPS18, RPS19, RPS20, RPS21, RPS24, RPS27, RPS3, RPS3A, RPS6, RPS7, RPS8, RPSA, RRM2, RRP1B, RSBN1, RSPH3, RTKN, RTL10, RTL5, RTN1, RTN2, RTN3, RTN4, RTN4R, RUBCNL, RUFY3, RUNX1T1, RYBP, S100A1, S100A16, S100B, SACS, SAPCD2, SAXO6, SBK1, SC5D, SCARB1, SCCPDH, SCD, SCD5, SCG3, SCHIP1, SCN1A, SCN3B, SCN9A, SCRG1, SCRT1, SCRT2, SCUBE2, SCUBE3, SDC2, SDC3, SDCBP, SDHA, SDHB, SDK2, SEC22A, SECISBP2, SELENOT, SEMA3A, SEMA4D, SEMA5A, SEMA5B, SEMA6A, SEMA6C, SENP7, SEPTIN10, SEPTIN11, SEPTIN3, SEPTIN4, SEPTIN7, SEPTIN8, SEPTIN9, SERBP1, SERINC2, SERPINB6, SERPINE2, SERPING1, SERPINH1, SERTAD4, SET, SETBP1, SETD2, SEZ6, SEZ6L2, SFRP1, SFRP2, SFRP4, SFT2D1, SFT2D3, SFXN4, SFXN5, SGCB, SGCD, SGK1, SGTB, SH3BP4, SH3BP5, SH3D19, SH3GL2, SH3RF3, SHD, SHF, SHFL, SHISA4, SHISA7, SHOC2, SHTN1, SIGIRR, SINHCAF, SIRAL2, SIRT2, SKA2, SKAP2, SKIDA1, SKIL, SKOR1, SLC12A5, SLC13A5, SLC17A6, SLC17A8, SLC18B1, SLC1A1, SLC1A2, SLC1A3, SLC1A5, SLC22A17, SLC25A11, SLC25A18, SLC25A24, SLC25A26, SLC25A29, SLC25A5, SLC25A6, SLC2A13, SLC2A3, SLC2A4RG, SLC32A1, SLC35A5, SLC35B4, SLC38A1, SLC38A7, SLC39A10, SLC3A2, SLC44A1, SLC4A4, SLC50A1, SLC66A3, SLC6A1, SLC6A11, SLC6A8, SLCO1C1, SLCO5A1, SLF1, SLX9, SMARCA5, SMARCAD1, SMARCD1, SMARCD3, SMC1A, SMC3, SMC4, SMC5, SMCHD1, SMCO4, SMG6, SMN2, SMOC1, SMPD3, SMYD4, SNCA, SNCAIP, SNCG, SNRPC, SNTG1, SNX10, SNX21, SNX22, SNX3, SNX5, SOCS1, SOCS2, SOCS4, SORBS2, SORCS1, SORL1, SORT1, SOX1, SOX10, SOX11, SOX2, SOX3, SOX4, SOX6, SOX8, SP4, SPAG9, SPARC, SPARCL1, SPAST, SPATA33, SPATA7, SPDL1, SPECC1, SPECC1L, SPEN, SPINT2, SPRY1, SPRY4, SPSB1, SPTBN2, SPTSSA, SPTY2D1, SQLE, SRCIN1, SRD5A1, SRGAP3, SRI, SRPX, SRRM3, SRRM4, SRSF10, SRSF3, SSBP2, SSBP3, SSTR1, SSTR2, SSX2IP, ST18, ST3GAL5, ST6GALNAC5, ST8SIA1, ST8SIA2, ST8SIA4, STAG1, STARD4, STAT1, STK17A, STK24, STK32B, STK33, STK39, STMN1, STMN2, STMN4, STOM, STOX1, STOX2, STRBP, STRN3, STX2, STX7, STYX, SUB1, SUCLG2, SUDS3, SUGT1, SULF2, SUPT16H, SUPT3H, SUSD4, SVBP, SVIL, SVIP, SWAP70, SYF2, SYMPK, SYNE2, SYNRG, SYT1, SYT17, SYT5, TAF1C, TAF9B, TAGLN2, TAGLN3, TAP1, TARS1, TBC1D16, TBC1D19, TBC1D9, TBCC, TBL1X, TBL3, TCEAL2, TCF12, TCF3, TCF4, TCF7L1, TCIM, TEAD2, TENM2, TENM3, TERF2, TERF2IP, TET1, TET2, TET3, TEX9, TFAP2A, TFAP2B, TFDP2, TFEB, TFPI, TGFB1, TGFB2, TGFBR1, TGIF1, TGIF2, THAP12, THAP2, THAP5, THSD4, THSD7A, THY1, TIMP1, TIMP2, TIMP3, TIMP4, TLCD1, TLCD3B, TLE1, TLE2, TLE4, TLK2, TLX3, TM4SF1, TM7SF2, TM9SF2, TMEM100, TMEM106C, TMEM108, TMEM121, TMEM131, TMEM14A, TMEM158, TMEM161B, TMEM178A, TMEM205, TMEM218, TMEM254, TMEM255A, TMEM35A, TMEM54, TMEM59L, TMEM65, TMEM97, TMEM98, TMEM9B, TMOD1, TMOD3, TMPO, TMSB10, TMSB15A, TMSB15B, TMSB4X, TMT1B, TMTC2, TMTC4, TNFRSF11B, TNFRSF12A, TNFRSF21, TNK2, TNR, TNRC6B, TNS2, TNS3, TOB2, TOP1, TOX, TOX3, TP53BP1, TP53INP1, TPD52, TPGS2, TPI1, TPM1, TPST2, TPT1, TRA2A, TRAF3, TRAF4, TRAF7, TRAM2, TRAP1, TREX1, TRIB1, TRIB2, TRIM2, TRIM24, TRIM36, TRIM47, TRIM9, TRIO, TRIP6, TRMT10A, TRMT9B, TSC22D4, TSHZ2, TSLIG2, TSPAN12, TSPAN13, TSPAN15, TSPAN18, TSPAN7, TSPO, TSPYL4, TST, TSTD2, TTC3, TTC9B, TTLL7, TTPAL, TTYH1, TUBA1A, TUBA1B, TUBA1C, TUBB, TUBB2A, TUBB2B, TUBB4A, TUBB6, TUBGCP2, TUFM, TUSC3, TUT4, TXLNA, TXNIP, TYMS, TYW1, UBA6, UBE2D1, UBE2O, UBE2V1, UBE4B, UBN1, UBN2, UBXN11, UBXN2A, UCHL1, UGDH, UGT8, ULK1, UNC93B1, UNCX, UPF2, UPF3B, UQCC6, UQCR10, UQCRC1, UQCRC2, UQCRFS1, URI1, USP3, UST, VANGL2, VASH2, VAV3, VBP1, VCAM1, VCAN, VDAC2, VEPH1, VEZF1, VGF, VIM, VIRMA, VPS13A, VSTM2A, VSTM2B, VSTM2L, VWA1, VWA3B, VXN, WAPL, WASF1, WBP2, WDR47, WDR49, WDR54, WDR70, WDR73, WEE1, WFDC1, WNK2, WNK3, WNT7B, WRN, WWC1, WWC2, XPC, XRCC4, XRCC5, XRN1, XRN2, YBX1, YJEFN3, YPEL1, YTHDC1, YWHAG, YWHAH, YWHAQ, YWHAZ, ZBED4, ZBED8L, ZBTB10, ZBTB16, ZBTB18, ZBTB21, ZBTB41, ZBTB44, ZC2HC1A, ZC3H12C, ZC3H13, ZC3H6, ZC3H7A, ZC3H8, ZC3HAV1, ZCCHC24, ZCCHC3, ZDHHC2, ZEB2, ZFAND5, ZFC3H1, ZFP30, ZFP36, ZFP36L1, ZFPM1, ZFR, ZFTA, ZFYVE21, ZKSCAN1, ZMYM4, ZNF117, ZNF197, ZNF250, ZNF253, ZNF254, ZNF260, ZNF286A, ZNF3, ZNF322, ZNF33A, ZNF33B, ZNF365, ZNF385A, ZNF397, ZNF423, ZNF43, ZNF432, ZNF445, ZNF462, ZNF469, ZNF488, ZNF518B, ZNF536, ZNF581, ZNF583, ZNF608, ZNF609, ZNF616, ZNF618, ZNF620, ZNF627, ZNF660, ZNF669, ZNF675, ZNF678, ZNF703, ZNF708, ZNF71, ZNF714, ZNF721, ZNF738, ZNF770, ZNF804A, ZNF91, ZNG1E, ZRSR2, ZSCAN18, ZSCAN9, ZSWIM6, ZYX
Column: 41422_2020_451_MOESM10_ESM.xlsx-Table_4-Supplementary_Table_S4_The_branch-specific_genes_for_each_lineage_inferred_by_aucprTestAlongTree_in_URD
Caption: upregulated and downregulated genes at T2 than T1, respectively (Fig. 3c; Supplementary information, Table **S1**)  Supplementary information, Tables 1-6

Paper: PMC8169837 (part 1 of 2)
